Paper: PMC8270608
Gene lists read by software from the paper's tables and supplementary files (Rummagene). Names were converted to human gene symbols, whatever the organism studied; row order is not kept.

Column: medi-100-e26428.nxml--Gene_symbol
Caption: The hub genes were validated in another database ENCORI to confirm the outcomes (Fig, **4**)  Statistics of expression of the 6 hub genes in ENCORI databaseCCNB1CDK1AURKAUBE2CCCNA2CDC20
Genes (6): CDK1, AURKA, UBE2C, CCNA2, CDC20, CCNB1
